Paper: PMC12127631 (part 5 of 12)
Gene lists read by software from the paper's tables and supplementary files (Rummagene). Names were converted to human gene symbols, whatever the organism studied; row order is not kept.

Column: mmc3.xlsx-6-Unnamed_0
Genes (1746): EPN1, NFAM1, OASL, MTF1, LIMS1, MNDA, DCBLD1, IRF2BP2, TRMT1, LGALS2, PLXNC1, CUL4B, PRCP, TICAM1, MBD6, GLUL, RAP2A, FUCA2, NR6A1, PI4KB, RAC1, ASAP1, GLT1D1, CLTC, SLAMF9, MAFF, TBC1D2, PCBP1, TRIM51, MAP7D1, ACTN1, LHFPL2, OAS3, ACTR3, SNAP23, TBC1D9, NRG1, TM4SF19, VRK2, CD14, ARF4, WDR13, MS4A4A, RAD23B, ADAP1, ZNF333, INSIG1, LPXN, B4GALT5, SBF2, LRP1, CALR, CD302, NOD2, FGR, PLCB1, KLF11, MTMR6, PPP2CA, STAB1, PI4K2A, CCNI, SRD5A1, DSE, PARVB, FAM241A, RLIM, EEA1, C5orf15, DOCK7, LASP1, RAB14, S100Z, FAM110A, KANSL1L, DAPP1, PPM1L, MGST1, TXNRD1, WDSUB1, CTDSP2, MKNK1, ANPEP, OSCAR, AGGF1, FRAT2, AVPI1, BMP2K, ZNF267, OAS2, NCF2, CMTM6, FCGR2A, KIF1C, SFT2D2, VAV2, HLA-DRA, SASH1, STXBP1, MCTP1, SLC4A8, ARHGAP22, KIAA0930, ETF1, MGLL, PTGR3, ITGAX, SYNGR2, SERINC3, ALOX5, FOXO3, DOCK4, BCL6, ACIN1, PTAFR, MMP24OS, NUDT16, SAV1, BLTP3A, CYRIA, AHCYL1, VAPA, AP1AR, EREG, MAP3K7CL, TESK2, OGFR, USP6NL, BCL2A1, NBPF19, C17orf67, SPOP, TPD52L2, LAMP2, TCF7L2, AQP9, EXOC3, RHBDF2, ARRDC4, PRKAR1A, KCNE1, AK2, YIPF3, RNF11, ARHGAP27, CYBB, MIER2, SLC23A2, NCSTN, STARD13, LMNA, APOL6, JUP, YKT6, ZNF263, MTMR14, WSB2, SLC35A5, TET2, CARD6, VPS26A, FAM20C, GNAI3, PARVG, ALCAM, PTPN23, RRM2B, CSGALNACT2, S100A8, S100A9, ACTR2, KIAA2013, BAZ1A, RXRA, RESF1, CES2, SNN, MALT1, STXBP3, SPRED2, SLCO2B1, IRAK2, TBC1D23, ZNF710, MTHFR, MEF2C, ZBED1, PLPP3, SLC25A24, JAKMIP2, PRDM1, MYD88, OPN3, SRXN1, RBM47, RHOQ, IL18BP, MRAS, MSRA, CYSTM1, MTCL2, SNCA, DOP1B, CD101, RIOK3, SLC43A2, ZFYVE26, MARCKS, UBAP1, SERPINB6, NECTIN2, ARID5A, CD86, CSF2RB, ATG4C, IFI44L, SLC36A4, DUSP3, CAMK1D, SEC62, CYBRD1, TMEM144, TMOD3, CTSL, KLHL6, CERT1, RNF2, SNX29, SHOC2, ZBTB46, ACTR1A, ITPRIPL2, CXCL8, ICAM1, ACADVL, NRAS, ZDHHC3, TM2D2, FERMT3, RNF144B, RABGEF1, VAMP7, PSEN1, KPNA4, PITPNA, NFIL3, CXXC5, GNA15, MAP2K3, SEC14L1, HINT3, SH3TC1, MRC1, PDXDC1, LEPR, CAPZA1, RAB34, HEBP1, GSDME, PINK1, H6PD, PPP2CB, OSTM1, ARHGAP10, HIPK1, ZDHHC7, TWF1, ARRB2, GAS7, RHEB, SMCR8, METRNL, RILPL2, GNAS, CLCN5, NIBAN2, PHLDA2, TNS1, SMIM3, PSAP, B4GALT1, PIP4P2, ABCA1, SCPEP1, PATL1, MXD1, TP53BP2, BICD2, PPIL4, WDR45B, ABTB1, ARHGAP32, SLC26A2, DHX34, GPR162, PLXDC2, CLCN7, CTNNA1, MAFG, ERC1, RUFY3, PLEK, KIFC3, PIP5K1C, TAGAP, TASL, KCNE3, KYNU, ASGR1, APC2, NAPA, XRN2, CAPZB, CRTAP, IRF2, APP, CYP1B1, PIK3AP1, CAMK1, GINM1, CD83, TNS3, RCBTB2, CHMP3, NCEH1, GRN, MOB1A, THBD, TRIO, ASAH1, ZNF106, EMILIN2, TRIM38, PTPRE, TREM1, SEMA3C, MARF1, B3GNT5, IKZF5, RSPH3, RAP2B, SPPL2A, CELSR1, GRAMD4, GRB2, LYN, PPP1R15B, INSR, MAPKAPK2, FLNA, FCGRT, CPNE2, RASSF2, SORT1, DNM3, HECA, ITGA5, TMED7, TSPAN4, CLIP2, GAA, PCSK5, ENG, ZEB2, MNT, SAT1, RHOT1, DCPH1, TMEM33, TAX1BP3, DEF8, FOSB, SFXN3, SLC27A1, RHOA, FLVCR2, KCNK6, PLBD1, CTNNBIP1, SELENOT, CDC50A, SRC, ALDOA, SERTAD3, LIPA, ZCCHC14, ZBTB33, UBXN6, EMC10, RTN3, TIMP1, ARMC9, BACH1, ARSD, ARL11, MAP3K8, LY86, ZBTB21, NFE2L1, NLRC4, IRF8, TMEM170B, KIF13A, FLII, NEU1, ARFGAP3, CREB5, CAT, MYADM, HIP1, RNASE1, PDPK1, CCR5, CTNNBL1, OS9, CCDC9, IFI44, PBX2, ARHGAP6, SMAD7, SLC30A1, SWAP70, NIPSNAP3A, DNAJC3, CXCL2, CAPG, CNPY3, USF2, MAFK, DOK1, MPP1, CREBL2, LST1, ST18, EVI5, TDRD7, UGGT2, ARL8A, LGALS3, LRMDA, TCF25, ARHGEF40, DAZAP2, TPRG1, MCOLN1, PAFAH1B2, BORCS7, APBB3, UBE2D3, LITAF, ATOX1, NAA50, PIK3CB, STARD3, CCDC149, PYGL, QSOX1, ZNF281, ARHGAP31, SMIM14, NEK6, CYB5R4, POR, OGFRL1, RTN4, SPIRE1, TNFAIP2, PAPSS2, ATP10D, LXN, MTFR1L, SPOPL, PLEKHO1, EXOC5, CTSH, RPN1, GLB1, SDCBP, GCA, SLC41A2, NRIP3, AGPAT4, SLC1A3, NAIP, SLC61A1, ITGB1, NBPF10, IFNAR1, HLA-DQA2, TMBIM1, GLMP, GPCPD1, NUS1, MAPK6, CHMP1B, DNASE1L1, NRROS, ACBD3, UPP1, DISC1, HIPK2, AP2A2, ACP3, ST3GAL6, LILRB3, ANXA4, UBASH3B, PTPN6, HS1BP3, HAVCR2, JKAMP, SHC1, YWHAG, NFXL1, MAP3K15, VPS37C, RTL8C, PLXNB2, C6orf120, CSF2RA, PPFIA1, ALDH3A2, HIF1A, NACC2, DAGLB, MMP14, SCO2, TPP1, CD300A, ANXA1, RUSC2, TSPAN3, ARHGAP18, ERGIC1, ATP6V0D1, EPSTI1, KAT8, LDLRAD3, CHSY1, CPVL, CLEC4A, SFXN5, PLD1, BMF, ITGB5, TMCC3, FTH1, DTWD2, FNDC3B, CA2, ARAP1, IFITM3, CD300LB, RAB21, EPS8, PDE4DIP, SGK1, PLAGL1, ZNF331, ERLIN2, TMEM120A, CIMAP1B, IRF2BPL, TEX2, TAX1BP1, SIRPB2, TDP2, PPARG, TGOLN2, UBXN11, IER3, SLC15A3, DNAAF9, NDUFV3, TIPARP, RHOB, TLR1, MAML3, HBEGF, ZNF385A, SMIM41, TPCN1, SCAMP2, SPAG9, KDM3A, KIAA0513, IDH1, WWC2, ROCK1, ATP6V1F, EPHB2, RNF24, WDFY4, GMIP, HEATR5A, NAV1, FES, SGPL1, SHB, FAM234A, UBL3, TMEM51, AGFG1, PARP9, MEIKIN, RNF130, DDX3X, KLF3, TMEM43, BCKDHA, CD163, NAGPA, LAMTOR3, AIF1, PPT1, CEBPG, GCLC, EVI2A, VEGFA, PTGS1, USP4, ATP6V1B2, TMEM123, CD164, OAZ1, PLEKHM1, PACC1, COMMD9, PLBD2, WHRN, CDV3, SVIL, NR1D2, PARL, TMED10, BCLAF1, TBXAS1, SLC22A15, B3GNT2, CANT1, STX6, FGD6, RNF217, LPAR1, ZNF577, FIG4, DDX3Y, NRBF2, CTNNB1, NR4A3, EFTUD2, SLC49A4, PTGFRN, FRMD4B, NUMB, DOK3, CDC42EP3, SGMS2, IFNGR1, SEL1L, SLC16A6, RAB31, JOSD2, MIDN, STX5, IL1R1, CSTB, CLIC4, TLR6, TMBIM4, ATP6AP2, BTG2, XAF1, ETS2, NHSL1, VPS37B, SRA1, APH1B, YWHAZ, LPCAT2, GGA2, BCL3, KLF9, CHMP4B, IFIT2, ADIPOR1, PPP1CB, TTLL4, ATP6V1D, TOR1AIP2, CLEC5A, GPR183, ISG15, APLP2, MITF, MBOAT7, KLHL9, AP3S1, SDC2, ATXN3, ACP2, CSNK1A1, CTSD, MS4A6A, EAF1, C5AR1, REPS2, SPRED1, FOXJ2, TNFRSF10B, SULF2, SLC38A7, CIAO2A, S100A12, INPPL1, NPTN, AMZ1, FABP4, CUEDC1, HCK, DUSP18, CDH23, ABCC5, EIF4EBP2, CTSS, ABL2, SYK, ZFAND2A, ZNF467, DVL3, CTBP2, SYAP1, MORF4L1, RGL1, TBC1D4, DAB2, SLC4A2, WARS1, SOCS3, SOCS6, RREB1, PLEKHB2, DUSP10, ZMIZ1, STX11, THBS1, CRYBG3, SPNS1, NTAN1, MAN2B1, TBC1D8, ACP5, SDSL, SLC9D1, COL23A1, CPM, BTF3L4, CPQ, GLUD1, ELF4, IL4I1, RENBP, RASGRP3, ATP13A3, TRIQK, TOPORS, SIPA1L3, SPECC1, RNF19B, ADAP2, MYO1E, STK31, TOLLIP, CNIH1, IRAK3, CSF3R, TSEN34, CDC42BPB, BID, CD72, RAB9A, SPI1, NKIRAS2, CAMSAP2, TIMP2, STMP1, CCSER1, CD109, BIRC2, CPNE8, EEIG2, TNFRSF21, ATP6V1E1, IRS2, AGAP3, UFM1, VHL, BMPR2, CCR1, FCHO2, CLN3, WDR91, CD44, RNFT1, DICER1, CORO1C, IL1RN, LY96, DUSP22, GABARAP, ST14, MX2, STXBP2, CBL, SEMA6B, HOMER3, VEZF1, CLEC7A, VPS18, GDE1, TMEM163, NR4A1, C1orf122, ATP6AP1, ADAM28, CACUL1, IER5L, REL, AHR, FYTTD1, KCNK13, RNF6, TPMT, LAPTM4A, TBC1D9B, PNPLA8, ANXA11, S100A6, NRP2, LILRB2, FSD1L, HEG1, CTBS, KLF6, PLAUR, SH2B3, CCDC159, F11R, ASRGL1, WIPI1, APOBR, SIPA1L2, TLR5, ADAR, JUNB, BCL10, MTSS1, SECISBP2L, STK38L, TMEM164, BROX, COPS7A, SH3RF1, SLC45A4, SEMA4A, ME1, CD9, GAS2L3, TEX261, CDCP1, CEBPB, DNAJB12, GOLIM4, SRGN, NAGLU, UST, ACSS2, ZBTB34, HDAC5, DIPK2A, RPS6KA2, FAM50A, LATS2, CAPZA2, RPS6KA1, CUX1, MMP19, ARRDC3, GPR108, LRRK1, P2RX4, TRAF6, DYNC1I2, SLC17A5, GNPTG, WASHC4, PLA2G4C, RAB10, PCYOX1, CRADD, CCL3, FAM199X, GPX4, ETV3, RNF13, SAMD8, MYO15B, RAB7B, APPL1, ATP6V1H, CLEC12A, FCER1G, HK2, HUS1, DCHS1, TGIF1, PDLIM5, PRKAG2, NRP1, THEMIS2, SLC35E3, ATF5, TBC1D12, RGS11, ALDH3B1, SNX27, ZNF804A, PLEKHM2, BLVRB, CYP27A1, DUSP2, CEBPD, RBMS2, CD53, NAMPT, DPYSL2, SNAP29, ME2, CRYL1, TLN1, SLC36A1, MTPN, PDE1B, IGF2BP2, PER1, NCF1, RAB20, LGMN, SIGLEC9, PTPN18, TFEC, CYB5R3, NADK, ANXA2, EFHD2, RP2, TCIRG1, NCS1, GABARAPL1, ADAM9, ITGAM, RAB5C, NARS1, ARHGAP24, NCF4, CTSO, NUDT3, GNS, C6orf62, ZNF318, BNIP3L, GNB4, ZFP36, TEP1, RIPK2, HELZ2, SHTN1, SLC27A3, CAB39L, SPG21, CCDC50, SPART, FCGR2B, CASS4, PTGR1, TYROBP, RNPEP, NFKBIA, UBE2J1, IPMK, GSAP, ACOT9, TSC22D1, SLC66A2, SERINC2, FCGR3A, PHACTR1, RHOG, JDP2, ZSWIM6, LRP12, PILRA, AFTPH, IFIH1, GBA1, PTTG1IP, IFIT3, DDX60L, SPHK1, RHOC, WDR11, L3MBTL4, AGO4, OLR1, ZC3H12C, LYZ, RIGI, RPGR, OSBPL1A, INF2, RTL5, TLR8, NOTCH2NLC, ALPK1, CEBPA, FBXL3, DOCK5, TANC2, RARA, ARHGEF10L, SMOX, CARD19, HLA-DMB, COLGALT1, PDGFC, PLEKHF2, ABR, CST3, WDFY2, SCAF11, RSAD2, TRIB1, TRIM44, ATP6V0A1, VSIR, IQGAP1, DCTN1, PLOD1, DRAM2, LILRA6, C5AR2, BIN3, VPS35, HLX, EIF2AK2, TEC, CERS2, CSRNP1, CSDE1, FLOT1, MFSD1, PIK3R5, SLK, TM9SF2, PC, SERPINB8, FMNL2, GMPPA, RHBDD2, SLC7A7, VAT1, SNX12, SLC39A1, PRKCD, CCNK, DTX2, SMAD5, C3orf62, RAB2A, NSFL1C, DYNC1LI1, FCAR, WDR81, SPACA6, USF1, S1PR2, PHLDA1, NBR1, OSGIN2, NEK2, PECAM1, IL1R2, CCDC88A, GAB1, CYFIP1, IFI6, TRIM25, BLOC1S6, RAB32, DDIT3, LONRF3, UBE2E2, SLC8A1, WAS, IRF7, KCTD12, PEA15, NRIP1, OLFML2B, SLC44A1, STARD7, ITPRIP, TFE3, SDCCAG8, STX12, ZBTB7B, TNFRSF1A, FPGT, AZI2, HNRNPH2, LGALS9, PLD3, HIPK3, GBE1, NUDT14, DERA, BPNT2, SNX9, RASAL2, QKI, FKBP15, SLC16A10, TPM1, HPS1, ADI1, SIRT1, ZFYVE16, SDC4, AP5B1, FAM20A, GSR, PML, CKAP4, CHST7, RASSF4, TOR1B, CTSZ, RUFY1, PTPRM, DRAM1, CD63, PDK4, LRRC25, CD33, SHKBP1, RTN1, EIF5, NPC2, SKIL, P2RX7, CXorf38, SLC7A8, SLC38A6, PLIN3, NID1, SNX24, YY1, ATG7, NHSL2, HADHB, RAI14, LRRK2, CXCL3, LYSET, TUT7, MTMR10, PLA2G4A, SYNJ2BP, CD163L1, METTL9, PHC2, SNX11, TMEM38B, RRAS, MMGT1, SIRT2, RGS12, GPR35, CMPK2, ABHD6, INIP, CNMD, CCSAP, STX7, STRN4, RALB, ZNF532, TCEAL4, FGD4, USP8, CPEB4, DTX3L, BAG6, MAP4K3, ALDH1A2, ITGB8, LTA4H, BAZ2B, CLMN, CASP1, ABHD5, FOSL2, RASGEF1B, PRXL2C, BSCL2, CYTH3, PTP4A2, DMXL1, DUSP6, IRGQ, HSD3B7, SOD2, KDM6B, RALA, ASPH, TESK1, ZNF516, ARHGEF2, SLC22A4, SNX16, SLC31A2, CTSA, DUSP1, IQSEC2, CCL2, RGCC, DYNC1H1, BASP1, C3AR1, AKIRIN2, UBE2D1, SLC6A6, SNX2, ATP6V1C1, CNTLN, RMND5A, FER, RBM4, CD68, CHP1, LACC1, FBXO30, FMN1, ERMAP, FNIP2, ZNF438, IFNGR2, TMEM63B, SIGLEC1, PGD, HPSE, SEPTIN10, UBE2R2, GLA, NCKAP5L, NCOA4, PFKFB3, CXCL16, CTTNBP2NL, E2F6, ACRBP, LAMP1, LAPTM5, ABCD1, HDAC9, ATP2B1, AGPAT2, DHRS9, SHISA5, NFKBIE, LEPROT, ADGRE2, SH3GLB1, TRPS1, PMFBP1, ATL3, VTI1B, DTNA, GNA13, ACSL1, PAX8, SSBP2, HERC3, GGPS1, FAM13A, IDS, VAMP3, HERC5, EIF4G2, RASAL1, M6PR, TRIM8, TADA3, SAMHD1, PSTPIP2, COXFA4L3, TM6SF1, SLC35F6, ZNF787, ATOSB, KLF10, EGR2, ANXA5, PFKFB4, IFI30, MORC3, NLRP3, MCL1, TUBB6, ATP6V1A, KDM1B, SESTD1, MED25, RIMOC1, PELI2, IL10RB, RAPGEF2, OTUD1, GZF1, GMFB, MERTK, C3orf38, ITGAV, GRINA, LSP1, NAGA, MOB3B, DSC2, FEM1C, TLE4, EIF4E2, HMOX1, NMNAT1, ARL8B, CCDC112, RNASE6, GATAD1, SCARB1, TJP2, TPRG1L, TCF4, CTNND1, ZNF350, LMO2, FEZ2, ARRB1, HDLBP, RNF40, IL6R, SELENON, SGK3, NAGK, DDAH2, BAIAP2, MGAT1, DAP, SNX30, TMEM167B, ADPGK, ANKDD1A, TFPI, CTIF, EGR3, ELL3, FRY, DDX59, RELB, CYB561A3, UNC13B, ACSL3, CSF1R, RAP2C, STARD3NL, ERP44, OSER1, SLC35A4, DMXL2, TMEM127, FRRS1, RRAGD, MX1, SPAST, OAZ2, GAPT, STAT2, GFOD1, HOOK3, ANAPC13, LAIR1, TUBA1A, GASK1B, ADO, TMUB2, PPM1F, TTYH3, RAB1A, GGA1, TUBGCP2, NINJ1, DDX60, NBPF14, ITPRID2, AHNAK, BTK, MACROH2A1, SERINC1, EGLN1, HVCN1, PLSCR1, ACVR1B, ABHD12, ZFP36L1, TYMP, SETD7, IGSF6, AP1S2, RAB39A, HSPBAP1, ACOX1, PAPSS1, SAP30BP, FTL, MPC1, HM13, CHML, DPEP2, CRY2, VAV3, RNF114, PRAM1, FAM114A1, BEST1, USP40, SEC22B, GALNT6, LACTB, AFG2B, MLKL, ZNF395, NUDT9, EEPD1, MS4A7, TMED5, CTSB, DOCK1, CD300E, YTHDC1, SORBS3, PALLD, TGFBI, COLEC12, PNPLA6, MOSPD2, ZNG1B, ABCC3, MANBA, NPL, MKRN1, NBN, STOM, HSD17B11, GNA12, CD180, CAMKK2, TOM1, LANCL2, RAB11B, PRG3, CAPN2, RAB8B, SH3BP5, TPRA1, TMT1A, PRKACA, PPARD, EPB41L3, HPCAL1, CNP, OAS1, MXI1, ARID4A, C9orf72, C12orf42, CDC42, MPEG1, SLC8B1, VCAN, SLC66A3, EPAS1, ARHGAP26, IQCE, PAK1, VAC14, WTAP, RNF135, PAK2, PSD3, SIDT2, ARHGAP12, KLF4, MAFB, CTNS, UNC93B1, FPR1, DNAJB6, TMEM106A, ACVR1, CLN8, WASF2, IRF5, ITSN1, FOSL1, DAPK1, JARID2, FOS, SCARB2, HS3ST1, KCTD7, SIGLEC7, PRMT2IP, PLOD3, BNIP2, MFSD12, LILRB4, TRIM34, SERPINB11, GCNT2, SP1, COMMD5, IFIT1, PLXND1, IL13RA1, MAML2, PLIN2, WIPI2, CD151, CPD, VMO1, RAB42, PALS1, LCP1, BLVRA, NRBP1, PIK3R6, IFITM10, PMP22, EMP1, MSR1, CARD16, MCFD2, HNMT, RAB13, RCAN1, LYL1, NOTCH2NLA, SLC37A2, CAST, PJA2, PIM3, PID1, NEDD4L, RAB7A, NFE2L2, BLOC1S2, CHST15, MAP3K2, GOLGA5, FPR3, GLIPR1, IFIT5, LTBR, GM2A, CCDC71L, DISP1, HERC6, RRAGC, CPED1, ANKRD50, FUCA1, STAT6, TAF13, APMAP, SLC11A1, MMP9, NR4A2, PIK3CA, BRI3, CCRL2, YIPF4, MYOF, OTOA, NAPRT, SECTM1, EHD4, ARMCX4, PPFIBP2, RAB3GAP1, CSTA, TENT5A, GLIPR2, MAPK11, CFD, SPTY2D1, PAPOLA, FEM1B, SCAMP4, MAP3K20, CMKLR1, NCKAP1L, USP3, DOK2, LONRF1, GK, RANBP2, CYB5R1, CREG1, KLF7, RIPOR1, GLCE, PLA2G15, SH3BGRL, IL15, CNDP2, IL3RA, ETV6, FGL2, AMDHD2, ATG3, SERPINB2, ZMYM6, G6PD, ATP7A, RBM23, UBXN2B, ATP6V0C, ELF1, VDR, IL1B, GALNT1, VPS37A, TFEB, OPHN1, CAPNS1, LILRB1, LAP3, KMO, ZNF746, SLC25A19, FBP1, SKAP2, ADAM17, RGS2, PTPN12, DENND5A, RASA4, ADAMTSL4, PDLIM7, DNMBP, SIRPA, NEK4, CPEB2, ATP1A1, CEP170, TBC1D13, AGTRAP, FABP5, RHOU, RAPH1, RNF139, TLR4, SLC31A1, CCPG1, HSD17B4, MGAT4B, SPINT1, WBP2, FHAD1, PANX1, RIN2, EFCAB14, RBM18, SNX3, TTC7B, ZFAND5, PHAF1, MSN, ARID3A, PGGT1B, RIT1, CD84, PLA2G7, SERPINA1, GPNMB, TNFRSF1B, NDST1, P4HA1, TLE3, HEXB, CD36, FCN1, OSBPL11, ALDH2, MEF2D, SH3BGRL3, MILR1, ZYX, PKIB, STX4, SCML1, ARF3, MEGF9, NAALADL2, TICAM2, FMNL3, STK40, RAB5A, CALHM2, ZYG11B, RNASEK, SLC26A11, NOTCH2, C1orf162, SLC68A1, PDP1, WNT2B, TMEM268, ADA2, GSN, WDFY3, RAB35, TLR2, NCOR2, SNX1, CD93, SDS, TNKS2
